Paper: PMC8130031
Source: Rummagene, which extracts columns of genes from supplementary tables. Genes are given as human symbols even where the study used another organism, and not in the table's order.

Column: ciaa1230.nxml--Nearest_Gene
Caption: these genes cannot be discounted, but 6 genes had plausible links to CL pathogenesis (**Table 2**)  Top Genome-wide Association Study Hits in Genes of Plausible Functional Interest as Genetic Risk Factors for Cutaneous Leishmaniasis Caused by Leishmania braziliensisLAMP3STX7KRT80IFNG-AS1CRLF3SERPINB10
Genes (13): STX7, NRXN1, CALCR, S100B, CRLF3, WWTR1, DYM, TCF4, SERPINB10, TSPAN9, PPP6R1, ZNF385D, KRT80
